Paper: PMC5708147
Source: Rummagene, which extracts columns of genes from supplementary tables. Genes are given as human symbols even where the study used another organism, and not in the table's order.

Column: v1.xml-Table_2-Deleted_gene
Genes (7): CALM2 CRIPT EPAS1 LHCGR MCFD2 NRXN1 TTC7A
